Paper: PMC5499945
Source: Rummagene, which extracts columns of genes from supplementary tables. Genes are given as human symbols even where the study used another organism, and not in the table's order.

Column: elife-25946-supp3.docx-0-Name
Caption: micron cryosections were cut using a Leica CM3050S cryostat. Antibodies used are listed in **Supplementary file 3**  List of antibodies.DOI: http://dx.doi.org/10.7554/eLife.25946.025
Genes (11): COX4I1, FRS2, GAPDH, LDHA, LDHB, PFKFB1, PFKFB2, PFKFB4, PKM, RHO, TIGAR
